Gene lists read by software from the paper's tables and supplementary files (Rummagene). Names were converted to human gene symbols, whatever the organism studied; row order is not kept.

Genes (301): TIPARP NFAT5 NCOA3 ZNF658 ZFP90 RFX7 DHX57 H1-3 NFE2L3 MYF5 LARP4 PLAGL2 FOSL1 PCGF6 STAT5A POU3F1 ARID5B AHCTF1 ZSCAN12 ZBTB24 USP39 JUNB MYF6 NCOA2 SP1 ZNF282 AKAP8 RUNX1 ZBTB39 NR0B2 ZNF697 ZFP28 NKX6-2 HELZ CHD1 EGR2 KLF12 ZUP1 MYNN LGR4 EZH2 THRB RFX5 STAT3 SP2 ZNF318 ELK1 ZNF236 UBP1 RNF138 DSP PRDM8 KAT5 SSB AEBP2 NUFIP1 MIER3 ZNF251 THAP1 ZC3H4 RNF114 ZIC4 HP1BP3 MYC ZNF789 KLF2 EP400 IKZF5 GTF2F2 MGA BDP1 KLF11 SOX6 ZFP36L2 ZBED4 ZNF624 ZBTB20 YOD1 ZNF283 ZFP62 TRAFD1 TCF15 RBM26 ZNF43 HMG20A HMG20B ZFYVE26 PDS5B PPARD MGMT KCMF1 NR1D2 ZNF638 ZC3H13 ZNF800 PBX3 CREB5 ZNF572 UBE2K ZBTB41 CEBPG SMAD1 NFRKB ZFPM2 GRHL1 E2F6 ATF2 ZNF75D GMEB1 HMBOX1 ZNF326 SF3A2 SMAD4 KLF9 OSR1 SUZ12 STAT2 ZNF546 ZNF316 SNAPC4 ZNF182 PBRM1 ZEB1 ATF6 ZNF746 NFKB1 HOXD1 ZNF580 ZBTB17 REST AFF4 MKRN1 ZNF354A GMEB2 ZNF280D MAX DUSP12 ZNF451 SLC39A10 DACH1 RFX2 ZBTB38 CCDC71 TSC22D2 ZNF671 HIF3A THAP2 XPA NCOR1 TEF ZNF501 RELA ATF5 ZNF280B KLF6 ZNF410 CREBL2 ZNF568 ZNF335 NFXL1 DNAAF9 JAZF1 ZBTB34 KLF5 TGIF2 FOXJ3 ZBTB44 GATAD2B ZNF275 NOC3L SMARCA1 POU2F1 ZNF641 EOMES SMAD3 ZNF143 DZIP1 RBM20 MYOG ZNF407 FOXF1 CBLL1 EGR3 NOTO RBM22 TEAD3 ELK3 SSH2 EBF1 ZNF619 ZEB2 ZNF281 PSMD12 TP63 ZNF280C NRF1 HBP1 ANAPC2 TTF1 ZFP1 ZFHX4 LCORL CUX1 NFE2 LCOR ZBTB47 RLF CARHSP1 BPNT1 PRDM12 KLF15 CLOCK POLE3 PLXNB1 ZNF366 CHD6 HSF2 SF3A3 NFIA VDR ZNF532 ZBTB45 MLLT3 NFYA COPS2 ZBTB10 ZNF300 MSC LARP7 MIER2 CDC5L RBM5 ZNF202 GZF1 CREM THAP5 EGR1 ZC3H10 ZNF644 ZNF672 SMARCE1 PHF20 RBM10 PATZ1 RC3H1 ZNF507 ZBTB16 RBPJ NR2C1 TEAD4 ZZZ3 AFF1 TGIF1 FOXK2 GABPA TRMT1 RCOR3 SMARCC2 SMAD5 FOS ZNF662 PRDM1 SATB2 ASH1L ZNF462 ZFR POGK ETS2 PCSK6 ZBTB3 ZNF268 ZNF565 PKNOX1 MIER1 ATXN7 GATAD2A ZNF793 DPF2 PMS1 ZNF71 CUL1 NCOA1 RGS7 CEBPZ BCLAF1 ETV3 IRF1 FOXK1 ATF3 RFX3 ZNF48 NKRF ZNF367 FOSL2 RC3H2 CREB1 DDIT3 CASZ1 TCF12 NFIL3 TOX4
Column: Data_Sheet_1.docx-3-Gene
Caption: RNA samples from the **1**  Click here for additional data file

Genes (42): ELK3 SP1 SMAD3 ETS2 SMARCE1 ETV3 NCOR1 MYOG NCOA1 DACH1 FOS RELA MAX MSC CREM SMARCA1 ELK1 NFIL3 SMAD4 CREB1 EBF1 EGR1 POU2F1 ZBTB20 KLF15 STAT3 ATF3 DDIT3 CLOCK FOSL1 MYC KLF5 TP63 NFKB1 ATF6 SMAD1 RFX3 KLF2 NCOA2 VDR PRDM1 STAT5A
Column: Data_Sheet_1.docx-4-TRF
Caption: RNA samples from the **1**  Click here for additional data file

Genes (10): FOS ADIPOQ PFKFB3 EGR1 ATF3 FASN SPP1 ELOVL6 SCD PLIN1
Column: fgene-09-00608.nxml--Gene
Caption: analyze other molecular mechanisms underlying the differential expression observed between groups. A total of 1,**6**  Potential regulators affecting gene expression of DE genes between H and L groups, identified by RIFs study and IPA softwareARID5BATF3EGR1EGR2EGR3FOSJUNBKLF11MYCMYF6POU3F1TRAFD1

Genes (6): GADD45G PLD3 EXTL3 TMEM38B PGD NXPE4
Column: fgene-09-00608.nxml--Closest_gene_to_lncRNA_Position

Genes (12): FOS POU3F1 EGR1 TRAFD1 MYC ATF3 MYF6 EGR3 EGR2 KLF11 JUNB ARID5B
Column: fgene-09-00608.nxml--Gene_symbol

Paper: PMC6288315
